Paper: PMC6544509
Gene lists read by software from the paper's tables and supplementary files (Rummagene). Names were converted to human gene symbols, whatever the organism studied; row order is not kept.

Column: EMS83060-supplement-Supplementary_Tables_S1_S10.xlsx-Table_S9_BACE1andgsec_NS_1-Unnamed_3
Caption: (n = 355 samples) and/or from brain tissue (n = 100 samples) (Table 1, **Supplementary Tables S1–4**)
Genes (5): APH1A, APH1B, BACE1, NCSTN, PSENEN
